Paper: PMC5314476
Gene lists read by software from the paper's tables and supplementary files (Rummagene). Names were converted to human gene symbols, whatever the organism studied; row order is not kept.

Column: 12943_2017_Article_602.nxml--Unnamed_0
Caption: The antigenic approach takes advantage of a variety of cell surface markers, such as prominin-**1**  Colon TIC markersMarkerCD133LGR5CD44CD44v6CD24CD166EpCAMEphB2
Genes (5): LGR5, CD44, CD24, PROM1, ALCAM
